Paper: PMC10245617
Source: Rummagene, which extracts columns of genes from supplementary tables. Genes are given as human symbols even where the study used another organism, and not in the table's order.

Column: 40364_2023_Article_499.nxml--Writer_Eraser; 40364_2023_Article_499.pdf-1-Writer_Eraser
Caption: Since **2**  The roles of m6A reader IGF2BPs across cancer typesMYC, GPT2, SLC1A5PRMT6RCC2NOTCH1lncRNA DIAPH1-AS1KPNA2NFE2L2TMBIM6APOEPD-L1SRFHDGFPKMYT1HIF1AMYClnc-CTHCClncRNA ARHGAP5-AS1E2F3, E2F6PDK4lncRNA DANCRPLK1SOX2HK2; SLC2A1MTA1HMGA1EphA2lncRNA ZFAS1MSX1, JARID2CCND1VEGFVEGFAABCB1SLC2A1S1PR3ZNF677PPATSIK2CDK4FN1; COL6A1; LAMA5lncRNA PCAT6PEG10FAAP20, ATRXlncRNA KCNMB2-AS1ACIN1TFAP2CMN1
Genes (6): ALKBH5, FTO, METTL14, METTL3, RBM15, WTAP

Column: 40364_2023_Article_499.nxml--Target
Genes (31): ABCB1, ACIN1, APOE, CCND1, CD274, CDK4, HDGF, HIF1A, HMGA1, KPNA2, MN1, MTA1, MYC, NFE2L2, NOTCH1, PDK4, PEG10, PKMYT1, PLK1, PPAT, PRMT6, RCC2, S1PR3, SIK2, SLC2A1, SOX2, SRF, TFAP2C, TMBIM6, VEGFA, ZNF677

Column: 40364_2023_Article_499.pdf-1-Target
Genes (23): ABCB1, APOE, CCND1, CD274, HDGF, HIF1A, HMGA1, KPNA2, MTA1, MYC, NFE2L2, NOTCH1, PDK4, PKMYT1, PLK1, PRMT6, RCC2, SLC1A5, SLC2A1, SOX2, SRF, TMBIM6, VEGFA

Column: 40364_2023_Article_499.pdf-2-Writer_Eraser
Genes (5): ALKBH5, FTO, METTL14, METTL3, WTAP

Column: 40364_2023_Article_499.pdf-2-Target
Genes (13): ACIN1, CDK4, LAMA5, MN1, MYC, PDK4, PEG10, PPAT, S1PR3, SIK2, SRF, TFAP2C, ZNF677
